Gene lists read by software from the paper's tables and supplementary files (Rummagene). Names were converted to human gene symbols, whatever the organism studied; row order is not kept.

Genes (87): PPP1R11 TLL1 PNPLA6 CDK17 TMEM100 FOXK1 MYO5A TMEM245 B4GALT5 ZNRF2 CCND2 ACTR2 KPNA3 AKT3 ZNF691 ZMAT3 CHAC1 SKI RIF1 SLC2A3 DMTF1 NUFIP2 ZNF367 KANK1 PAPOLG ZNF622 PRDM4 CCND3 CDC37L1 UBN2 CYP26B1 ZNF449 CBX4 CACUL1 N4BP1 SMAD7 CREBRF FBXW7 SALL1 KIF23 CREBL2 PTPRD CHEK1 MAP3K7 PISD NAPG CBX2 ANLN TSC22D2 LURAP1L YTHDC1 PIK3R1 CD2AP CDCA4 ZBTB44 DDX3X ZNRF3 ZBTB34 RECK TLK1 CCNE1 PLEKHA1 SPRED1 CCND1 KIF5B DDHD2 DCAF10 SMURF1 BZW1 SMURF2 C1orf21 SESTD1 OCRL WIPI2 RALGAPB PLAG1 ZFHX4 VEGFA SEC24A UHMK1 FGF2 ADGRL1 RTN4 ASH1L WEE1 RNF41 NUP50
Column: 12882_2025_4587_MOESM3_ESM.xlsx-Fig4-Fig4A

Paper: PMC12642092
